Paper: PMC11730150
Gene lists read by software from the paper's tables and supplementary files (Rummagene). Names were converted to human gene symbols, whatever the organism studied; row order is not kept.

Column: 13104_2024_7064_MOESM1_ESM.pdf-0-Unnamed_0; 13104_2024_7064_MOESM1_ESM.pdf-1-Unnamed_0
Genes (5): SLC25A5 C4A C2 CD4 C3
